Gene lists read by software from the paper's tables and supplementary files (Rummagene). Names were converted to human gene symbols, whatever the organism studied; row order is not kept.

Genes (5): HR, AQP1, DBP, TPR, SGSM3
Column: PSYP-59-0.nxml--Unnamed_0
Caption: to previous reactivity studies using the UCLA with older adults (e.g., Ong et al., 20**1**)  Results of manipulation checks for stress tasksM (SD)SBPDBPMAPHRCOEJTTPR

Paper: PMC9285494
